Gene lists read by software from the paper's tables and supplementary files (Rummagene). Names were converted to human gene symbols, whatever the organism studied; row order is not kept.

Genes (758): AASS, ABAT, ABCA1, ABCA7, ABCC3, ABI3BP, ABRACL, ACER3, ACTL6A, ACTR2, ACTR3, ADA, ADAM17, ADAM19, ADAM22, ADAM28, ADAMTS9, ADCK2, ADCY3, ADGRF1, ADGRL2, ADRB2, AGAP1, AGPAT4, AGPS, AIG1, AK2, AK3, AKAP12, AKAP13, AKT3, ALDH1A3, ALDH6A1, ALOX5, AMMECR1, AMPD3, ANGPTL4, ANKRD1, ANKRD10, ANKRD13C, ANOS1, AOPEP, APC, APOBEC3B, APPL1, ARHGAP18, ARHGAP42, ARHGDIB, ARID5B, ARL6IP6, ARPC5L, ARRDC3, ASAH1, ASH1L, ASIC1, ATF1, ATL2, ATP11C, ATP1B1, ATP2C1, ATP5MC1, ATP6V1A, ATP9A, ATXN1, B3GAT3, B3GNT6, B9D1, BABAM2, BAG5, BAMBI, BBLN, BBS7, BEST1, BPTF, BRIP1, BTC, BTN3A1, BTN3A2, BTN3A3, BUB1, C1orf53, C3, C4BPB, C6orf52, CADPS2, CALCR, CALD1, CAMK2N1, CAPS2, CARD19, CASP3, CAT, CAV2, CAVIN2, CBLB, CBR3, CCDC3, CCDC50, CCDC80, CCDC88C, CCNB1IP1, CCNG1, CCNY, CCP110, CD55, CDC50A, CDCP1, CDIN1, CDK15, CDKN1B, CDON, CENPU, CEP55, CES2, CFAP251, CFAP263, CFAP70, CFH, CFLAR, CGGBP1, CHAF1B, CHI3L2, CHML, CHST5, CIRBP, CITED2, CLCC1, CLCN3, CLCN4, CLDN1, CLDN4, CLDND1, CLEC2B, CLIC6, CLMN, CLTRN, CLU, CMKLR2, CMTM3, CNN2, COBL, COL1A1, COL4A5, COL5A1, COL8A1, COLEC12, COPS3, COTL1, COX15, CPA4, CPD, CPE, CPOX, CPQ, CRADD, CRIM1, CRISPLD2, CRY2, CSK, CSNK1A1, CSNK1E, CST4, CTH, CTSK, CTSO, CTSS, CX3CL1, CXADR, CXCL11, CXXC5, CYB5A, CYP26B1, DAAM1, DAB2, DAW1, DBNDD2, DDAH1, DDX39A, DENND10, DENND2B, DEPTOR, DET1, DHCR24, DHFR, DICER1, DLG3, DMBT1, DNAAF11, DNAAF4, DNAH5, DNAJC16, DNAJC9, DNAL1, DNAL4, DOP1B, DPF3, DRC9, DSEL, DST, DTL, DUSP10, DUSP16, DUSP6, DUT, DYNC2LI1, DZIP3, E2F2, E2F8, EBI3, EDIL3, EDN1, EDNRB, EGLN1, EI24, EIF3A, EIF5A2, ELK3, EMP2, ENOX2, ENSA, ENTPD7, EPAS1, EPG5, EPHA5, EPHX4, EPSTI1, EREG, ERMP1, ESRP2, ETFDH, ETNK1, ETV5, ETV6, ETV7, EVI2B, EXOC5, F3, FADS1, FAM217B, FAM24B, FAM3C, FANK1, FAT4, FBN1, FBP1, FBXL13, FBXL17, FBXO32, FCGBP, FCMR, FDFT1, FEN1, FGFR1, FKBP14, FLG, FMNL2, FNDC3B, FOLR1, FOXN3, FOXQ1, FRMD4A, FST, FSTL3, FTH1, FUCA1, FYN, GABRE, GADD45A, GAL, GALNT2, GALNT4, GALNT6, GATA3, GBP1, GBP3, GCA, GCH1, GCNT2, GDF15, GDPD1, GGT1, GJA1, GJB2, GLIPR1, GLIS3, GLO1, GLT8D2, GMPPB, GNB1, GNPTAB, GNS, GPAM, GPATCH2, GPC6, GPRC5A, GRAMD2B, GRIK2, GSPT1, GSTM3, GSTP1, GTSE1, GYS1, H1-0, H2AC11, H2AC18, H2BC12, H2BC21, H2BC5, H4C14, H4C8, HELLS, HFE, HLA-DPA1, HLA-DRA, HLA-DRB1, HLA-DRB5, HLA-E, HMCN1, HMGA2, HMGB1, HMGCS1, HNRNPA3, HPS3, HSF2BP, HSPG2, HSPH1, ID1, ID3, IDH2, IFI30, IFI6, IGFBP1, IGFBP3, IL11, IL1R1, IL1RAP, IL7R, INTS7, IPO9, ITFG1, ITGB4, IZUMO4, JCAD, JPT1, KCNMB4, KCNS3, KCTD1, KHK, KIAA1191, KIFC1, KISS1, KLHL23, KLHL42, KLRC3, KMT5B, KPNA1, LAMC1, LAMC2, LEPR, LIPA, LIPH, LMBR1, LMBRD2, LRRC8C, LRRC8D, LTAP1, LTBP2, LUM, LZTFL1, MALL, MAN1A1, MAOA, MAP3K1, MAP3K7, MAP3K7CL, MARVELD2, MAST4, MATN2, MATR3, MAX, MBNL1, MBNL2, MBOAT1, MCM3, MCM4, MCM5, MCM6, MCM7, ME1, MECOM, MED28, MEF2A, MEGF9, MESD, METRNL, MFAP2, MGAM, MGAT4B, MIB2, MIF4GD, MIS18BP1, MKI67, MKNK2, MLX, MPP1, MRGBP, MTCL1, MTMR6, MVB12B, MXD1, MXRA8, MYL1, MYLK, MYO10, NAGS, NAMPT, NANOS1, NCOA7, NECTIN3, NEDD9, NEIL3, NEK6, NEU1, NFATC2, NFE2L3, NFIA, NFKBIZ, NGEF, NGF, NHSL1, NKX3-2, NLRC5, NMT2, NNT, NOG, NPEPPS, NQO1, NR2F6, NRAS, NRCAM, NREP, NRG1, NRGN, NRP1, NSD2, NSD3, NT5C2, NT5DC3, NUDT13, NUP58, NUSAP1, OIP5, OPN3, ORC1, OSTM1, OTUB2, OXTR, P2RY2, P3H2, PAPOLA, PARP11, PBXIP1, PCLAF, PCNX4, PDE4D, PDE4DIP, PDGFRL, PDHB, PDS5B, PDZK1IP1, PELI3, PEX11B, PEX13, PGAP3, PHLDB2, PI4K2B, PIP4P2, PITPNC1, PLA2G15, PLAU, PLCE1, PLEK2, PLEKHA1, PLEKHA7, PLEKHH2, PLGLB2, PLIN2, PLK2, PLK4, PLOD2, PLPP4, PLSCR4, PLXDC2, PLXNB2, PMEPA1, PML, PMP22, PNKP, PNMA2, POGLUT3, POLA1, POLR2D, POPDC3, PPARA, PPID, PPM1H, PPP1CB, PPP1R3C, PPP3CA, PPP6C, PPT2, PRCP, PRDM1, PRICKLE2, PRKAB2, PRKAG2, PRRG1, PRSS23, PRSS3, PSG1, PSG2, PSG3, PSG4, PSG5, PSG6, PSG7, PSG9, PSMC3IP, PTBP3, PURA, PXYLP1, PYGL, QKI, RAB11FIP5, RAB21, RAB28, RAB2A, RABGAP1L, RABL6, RAC3, RAD21, RARRES2, RASGRP3, RBKS, RBL1, RBL2, RBMS2, RBPMS2, RC3H2, RECK, RGCC, RGS12, RGS3, RGS7, RHOB, RIC1, RIOK2, RNF138, RNF144B, RNF213, RNF24, RNF44, ROR1, RPA2, RPIA, RPL39L, RPRD1A, RPS6KA5, RRAD, RRM1, RTN1, RUNX2, S100PBP, SAA1, SAA4, SART3, SATL1, SBF2, SCAF4, SCD, SCG2, SCG5, SDC1, SDC2, SDC4, SEC22C, SEC23A, SELENOM, SELPLG, SEMA3B, SEMA3C, SENP6, SERPINH1, SERPINI1, SERTAD4, SF3A2, SFN, SGK1, SGPP1, SH3BGRL, SH3KBP1, SHANK2, SHISA2, SHOC1, SHQ1, SIPA1L2, SIVA1, SLC11A2, SLC12A8, SLC18A2, SLC18B1, SLC1A3, SLC1A4, SLC22A23, SLC22A3, SLC24A1, SLC25A17, SLC25A37, SLC26A2, SLC30A1, SLC30A9, SLC43A2, SLC7A11, SLC7A2, SLC7A5, SLC9D1, SLIT2, SMAD6, SMAP1, SMCO4, SNAPC1, SNX13, SOCS5, SORBS2, SPARC, SPOCD1, SPOP, SPRY1, SPRY4, SPTBN2, SRD5A3, ST7, ST8SIA1, STAU1, STK39, STMN1, STX6, STYK1, SUMF1, SUSD1, SYNCRIP, SYNE1, TAF1, TAF1B, TBC1D1, TBC1D10A, TBC1D7, TBC1D8, TCAIM, TCF19, TDP1, TENT5C, TFF1, TGFB2, TGFBI, THAP6, THBD, THBS1, THOC2, THRB, THUMPD3, TIMP2, TK1, TLE5, TLR3, TM7SF3, TMCO6, TMEM234, TMEM45B, TMEM67, TMEM71, TMPO, TMX4, TNFRSF19, TNFRSF9, TNFSF10, TNKS2, TNNT1, TNPO3, TNRC6C, TOM1L1, TOMM34, TOR3A, TPM1, TPST1, TRAK2, TRIM2, TRIM37, TRIO, TSFM, TSN, TSPAN12, TSPAN15, TSPAN6, TSPAN8, TTC17, TUBD1, TULP3, TXNDC5, TYMS, UBA7, UBASH3B, UBE2B, UBE2D4, UBE2V2, UBR7, UGCG, UGT8, UHMK1, ULK2, UNG, USP12, USP31, USP46, VASN, VEGFA, VGLL3, VGLL4, VIRMA, VPS33A, VSIR, WASHC5, WBP11, WDR27, WDR72, WIPI1, WT1, WWC1, WWOX, XIAP, XK, YEATS4, ZBED3, ZBTB41, ZBTB47, ZFPM2, ZHX2, ZNF117, ZNF148, ZNF367, ZNF385B, ZNF432, ZNF512B, ZNF614, ZNF708, ZNF91, ZNRF1, ZSCAN16
Column: oncotarget-05-2736-s002.xlsx-Sheet1-Unnamed_17
Caption: We found that 1423 transcripts were differentially regulated (p<0.05, FC>2, annotated expression data in **Supplemental Table 1**)

Paper: PMC4058041
